Paper: PMC7784874
Gene lists read by software from the paper's tables and supplementary files (Rummagene). Names were converted to human gene symbols, whatever the organism studied; row order is not kept.

Column: 41431_2020_678_MOESM2_ESM.xlsx-Variant_Prioritization-Unnamed_8
Caption: WES was performed on whole-blood DNA of one patient–sibling–parents index family, **3**  Supplementary Table 3
Genes (5): RECQL4, FAT4, GDF6, FBN1, SRCAP
